Paper: PMC6691207
Source: Rummagene, which extracts columns of genes from supplementary tables. Genes are given as human symbols even where the study used another organism, and not in the table's order.

Column: mmr-20-03-2617.nxml--Gene
Caption: 1,232 edges (Fig. 3). Genes with the top 15 highest degrees are presented in **Table I**  Top 15 genes with the connectivity in the protein-protein interaction networkAKT1ACACBDNAJC10FOSGARTLRGUKINSRKITENO2HSPA5CD44DYNC2H1EGR1HDAC9HPGDS
Genes (15): ACACB, AKT1, CD44, DNAJC10, DYNC2H1, EGR1, ENO2, FOS, GART, HDAC9, HPGDS, HSPA5, INSR, KIT, LRGUK
